Source: Rummagene, which extracts columns of genes from supplementary tables. Genes are given as human symbols even where the study used another organism, and not in the table's order.

Genes (6): CCL20, CXCL8, GAPDH, IL10, IL6, S100A9
Column: 12917_2021_3029_MOESM1_ESM.docx-0-Target
Caption: cDNA concentration of 200 ng/sample. Selected primers and sources are presented in Suppl. Table **1**  Additional file 1: Supplemental Table 1. Oligonucleotide primers for RT-qPCR

Paper: PMC8603483
